Gene lists read by software from the paper's tables and supplementary files (Rummagene). Names were converted to human gene symbols, whatever the organism studied; row order is not kept.

Genes (33): AMBP, BLK, BMX, CCR3, CD53, CETN2, CR1, CTSG, DCTN1, DDOST, DGKG, DGKZ, EMILIN2, FOXC2, GABBR1, GABBR2, GPR17, GZMA, IFNA1, IL10RA, ITGB1, LCP2, MCAM, MS4A1, PBX2, PLTP, RAB13, RGS12, RGS13, S100A11, TNFRSF17, TUBB, YWHAZ
Column: 1471-2180-10-100.nxml--Gene
Caption: Because the MAV_**2**  Macrophage genes with decreased expression in M. avium 109 but increased in 2D6 mutant 4 h post infectionAMBPBLKBMXCCR3CD53CETN2CHPCR1CTSGDCTN1DDOSTDGKGDGKZEMILIN2FOXC2GABBR1GABBR2GPR17GZMAIFNA1IL10RAITGB1LCP2MCAMMS4A1PBX2PLTPRAB7RAB13RGS12RGS13S100A11TNFRSF17TUBBYWHAZ

Paper: PMC2882924
